Paper: PMC7968265
Gene lists read by software from the paper's tables and supplementary files (Rummagene). Names were converted to human gene symbols, whatever the organism studied; row order is not kept.

Column: 13578_2021_Article_569.nxml--Category
Caption: substrate recognition receptors with many members and the RING component with two family members (RBX**1**)  CRLs in regulation of mitochondrial functionsCRL1Mdm34Mfb1 (Yeast)β-TrCP1FBXW7SKP2FBXL4FBXL7FBXO7Decreases mitochondrial membrane potential, ATP production, and oxygen consumption, increases cytosolic ROS productionFBXO11FBXO15FBXO25CRL2CRL3SPOPCRL4ABNIP3LDCAF6CRL4BSuppresses mitochondrial dysfunction and apoptosis induced by cigarette smokeCRL5NR
Genes (12): FBXO15 FBXO7 SPOP SKP2 FBXL7 FBXO11 FBXO25 DCAF6 FBXL4 BNIP3L IL31RA FBXW7
